Paper: PMC7555371
Gene lists read by software from the paper's tables and supplementary files (Rummagene). Names were converted to human gene symbols, whatever the organism studied; row order is not kept.

Column: antioxidants-09-00879.nxml--Abbreviation
Caption: melting curve between 65 °C and 90 °C, 1 °C/sec temperature speed was incorporated. **Table 2**  Primers used in quantitative real-time PCR analysesIL-1βIL-6IL-10TNF-αTGF-β1HMGB1GPX1SOD1SOD2CAT1NOX2NOX4SERCA1SERCA2aCSQ1CSQ2DHRPRyR1-CRyR1-NDNM1LMFN2MUL1MIEF2OPA1PPARαPPARδHPRT
Genes (16): OPA1 HMGB1 MFN2 CASQ1 HPRT1 SOD2 IL10 MIEF2 IL6 CYBB DNM1L SOD1 ATP2A1 GPX1 MUL1 NOX4
